Gene lists read by software from the paper's tables and supplementary files (Rummagene). Names were converted to human gene symbols, whatever the organism studied; row order is not kept.

Genes (18): LPAR2, S1PR4, MAPK1, SPHK2, RAC1, FPR1, C3AR1, GNAI2, RHOA, APP, CXCL16, AKT1, CXCL10, GABBR1, MAPK3, CXCR2, GNAQ, FPR2
Column: 12920_2021_Article_886.nxml--Genes
Caption: Two sepsis datasets with whole blood samples (GSE545**1**)  S1PR3-related gene signaturesMAPK1SPHK2S1PR4MAPK3AKT1APPGNAQCXCL16C3AR1FPR1CXCL10GNAI2CXCR2FPR2RAC1GABBR1LPAR2RHOA

Genes (225): ADCY7, ADCY2, GRM8, GNB5, CXCR5, C3AR1, P2RY4, HTR5A, NPW, OPRL1, GNG8, GNAO1, C3, MAPK1, CXCR3, GPR55, PENK, AGT, S1PR2, BDKRB2, CCR9, GNB4, P2RY12, SSTR1, NPY2R, TAS2R1, INSL5, OPRK1, CCL5, GPR17, LPAR2, GRM6, TAS2R14, GNG4, GNB1, GNG5, FPR1, GALR1, CXCL2, HTR1F, NMUR2, OXGR1, OPRM1, LPAR1, TAS2R16, FPR3, SAA1, CHRM2, PYY, AGTR2, TAS2R41, GRM2, LPAR5, GNAI2, HRH3, GNG12, APP, CCL21, GPR18, GNG11, CXCR4, CCR10, CXCL13, TAS2R13, CCR7, TAS2R10, NPY, MTNR1B, NMS, ADCY6, CCR5, P2RY14, GRM4, CXCL1, NMUR1, RAC1, TAS2R60, TAS2R3, CHRM4, DRD4, GNB2, TAS2R19, PNOC, KNG1, GNB3, GNG2, TAS2R40, DRD2, GNA13, CCR3, ADCY5, GNA15, PPY, RHOA, GAL, ADCY9, DRD3, TAS2R50, TAS2R31, SSTR5, SSTR4, PDYN, RXFP4, GNG13, CXCL16, GNG7, CXCL5, CXCR6, CNR2, ADCY4, CCL19, OPRD1, PPBP, GALR3, CXCL3, TAS2R5, GRM3, TAS2R42, SUCNR1, CXCL6, ADRA2C, GNAI3, GNA12, ADRA2A, GNGT2, HRH4, HTR1A, CCR8, GABBR2, PMCH, CCL28, CCL20, POMC, HTR1D, C5AR1, ADCY3, HTR1B, TAS2R46, ANXA1, GNGT1, GNAT3, S1PR5, OXER1, HCAR3, CCR1, GPSM1, CCL16, GRM7, LPAR3, HCAR2, GNAI1, CNR1, TAS2R30, BDKRB1, NPY1R, MCHR2, RXFP3, S1PR4, MCHR1, CXCL12, CXCR1, NPY5R, PTGER3, S1PR1, MTNR1A, RLN3, TAS2R20, HCAR1, GNA14, AKT1, AKT3, APLNR, TAS2R39, GNG3, PF4, TAS2R8, GALR2, ADCY8, SSTR3, TAS2R7, NPB, TAS2R38, FPR2, PTGDR2, NMU, ACKR3, GNG10, NPBWR2, CASR, GNAZ, GNAQ, CXCR2, MAPK3, CCR2, GPER1, ADCY1, SPHK1, SRC, ADORA1, TAS2R9, CCR6, HEBP1, P2RY13, NPBWR1, SST, CXCL8, C5, MBTPS1, CORT, TAS2R4, GABBR1, CXCL10, GNA11, ADRA2B, F2RL1, SSTR2, CCL25, APLN, SPHK2, HTR1E, CXCL9, TAS2R43, CXCL11, CCL27, CCR4
Column: 12920_2021_886_MOESM1_ESM.xlsx-Supplementary_Table_1-Unnamed_0
Caption: Firstly, we identified all S**1**  Additional file 1: The list of S1PR3-related genes

Genes (210): CCL28, AKT3, NMUR2, GRM8, SPHK2, HCAR1, LPAR5, ADCY7, GNG8, GNAI3, GNB3, ADRA2A, BDKRB1, NMUR1, HEBP1, CXCL3, GNAQ, TAS2R16, LPAR3, TAS2R3, GNB2, TAS2R14, TAS2R13, ADORA1, S1PR2, LPAR1, GRM4, PTGER3, GNGT1, CCR4, SUCNR1, MTNR1A, GALR3, CXCL1, CXCL6, TAS2R10, APP, CCL5, CXCL10, CCR7, GRM3, TAS2R5, PMCH, TAS2R40, PENK, GRM7, P2RY13, GNB4, GNA15, S1PR4, NPY, CCL21, GNAT3, SSTR1, CXCL2, RLN3, GNG11, NPY1R, CASR, TAS2R4, C5, GALR2, CCL16, FPR3, P2RY12, GNA13, SST, CXCL9, CCL27, MBTPS1, CCR3, APLNR, PTGDR2, CCL20, SRC, HTR1E, TAS2R39, HRH3, GNA11, GNAI1, GRM6, AGTR2, F2RL1, GNB5, ADCY4, GAL, CNR1, MAPK1, OPRK1, GRM2, TAS2R1, GPR17, TAS2R19, ADCY8, RXFP3, TAS2R7, GABBR2, ADCY3, TAS2R41, HTR1A, GNG4, CXCL11, MCHR1, ADRA2B, ADRA2C, OXER1, C3, HTR5A, TAS2R8, HTR1D, MAPK3, P2RY14, DRD2, OXGR1, GNG7, PYY, CCR9, GNAI2, S1PR1, S1PR5, CHRM4, CXCR3, CCR5, AGT, RAC1, GNB1, CORT, GNG3, NPY5R, CCR2, C3AR1, ADCY6, AKT1, HTR1B, ADCY2, GNA12, GABBR1, HCAR3, DRD3, OPRM1, POMC, MTNR1B, PNOC, HTR1F, GNG13, LPAR2, CXCR4, CCL19, CXCR5, GNGT2, KNG1, GPR18, HRH4, SSTR5, SSTR2, PF4, CCR6, SPHK1, SSTR3, FPR1, ADCY5, GNG12, CXCR1, PDYN, GPR55, PPBP, GNG5, FPR2, CXCL13, OPRD1, ADCY1, GNAO1, NPY2R, GALR1, DRD4, NPB, CCR8, TAS2R50, CXCL16, CCR10, NPBWR2, CCR1, NPW, BDKRB2, SSTR4, INSL5, APLN, GPSM1, ADCY9, GNAZ, RHOA, CNR2, CXCL12, P2RY4, NPBWR1, C5AR1, NMU, MCHR2, CXCR2, CXCL5, GNG2, ANXA1, CXCR6, CCL25, PPY, TAS2R9, OPRL1, TAS2R38, CHRM2, GNA14
Column: 12920_2021_886_MOESM2_ESM.xlsx-Sheet1-Gene_Symbol
Caption: or predicted protein–protein interactions data. Utilizing the STRING database, we found a total of **2**  Additional file 2: Co-expression correlation r values of S1PR3 with S1PR3-related genes

Genes (2140): SLC38A10, REPIN1, UHMK1, SEMA4A, CCZ1B, ARID3A, DDRGK1, NUDT16L1, HIP1, RAB5B, ATG14, HMGB1, ZFAND2A, LLPH, DPM3, SMIM14, HPS6, CELF1, APOBEC3A, IWS1, MAD2L2, SKAP2, IFI16, CBX6, TMEM9B, APBB1IP, SMIM26, SAMD9, PLIN2, SNRNP25, RAB27A, TMEM109, SMS, CBLL1, ZNF627, TSPAN31, MBD6, TALDO1, TECPR1, SLC30A9, EIF4A2, XAF1, STRADA, SAP25, PSME4, CCDC174, CXCR2, FAM89B, SRRM2, SMPD4, APOL3, ABHD10, CBLB, ARMC1, SLC49A4, ATP5MC2, PUM2, KCNK6, ADIPOR2, PREX1, CD47, BDNF, DDX51, ATIC, SALL3, STAT2, CDK13, STEAP4, MTMR3, STRN3, WHR1, SLC2A11, PPM1K, TGFBI, RPN1, NCOA7, GNL2, GALNT10, TERF2IP, PLCG2, CNOT3, MON1B, ZNF136, ESD, EXO5, CCDC117, AP3B1, COX14, SLC12A6, ZBED1, PDSS2, GNAS, RPL18, RNF216, LTA4H, EIF5, PFN1, ZBTB9, STING1, GK2, COA1, ATP6V1G1, ATP5ME, OSCAR, NLRX1, POLR2A, TLE3, DYNC1H1, MRPS30, GPCPD1, RASAL3, ACP3, TNRC6C, USP3, CDKN2D, MDH2, UVSSA, GSTP1, COMT, CDK5RAP3, SEC14L1, SND1, WDR45, SLC39A13, USP14, COX4I1, HMGCL, SP110, AMMECR1, RNF146, RBM10, SLC25A5, MTMR4, AURKAIP1, ASB8, HINT1, MCRS1, ZYX, RABEP1, SAP130, DHRS1, KRAS, PTPN11, NFAT5, DHX40, CDC123, DNPH1, USP6, NIPSNAP2, SNRNP70, P4HB, UBE2L3, BARD1, NPLOC4, PTK6, MSMO1, CTNNAL1, RAB40C, RBX1, HBE1, ULK1, AP1M1, ZMAT2, PECAM1, NUP50, CCDC50, CMKLR2, RAB6A, SLC1A5, LEMD3, POLD4, MARCKSL1, PTPRA, ADAT1, PSMC5, PMEPA1, GYPE, SSR1, MSRA, OAS2, PCNA, STK16, TBK1, ARAP3, BABAM2, HSCB, PIAS4, RPL19, CAPG, TTL, XRCC6, PADI4, XK, RMND5A, SUPT16H, PRDX3, TAF15, IAH1, TMSB10, UQCRQ, TRAPPC5, ALPL, DCUN1D5, ARL6IP6, SH3KBP1, PGRMC2, LILRA3, EMG1, HMOX1, RAB3IP, BCORL1, IMMT, SDF4, GPAA1, SMIM30, CHST13, SERBP1, KATNA1, MRPL13, VPS37C, NAIP, RANBP1, AP1S1, CHD1, BOLA2, EIF6, CCM2, MICB, RILP, PUM1, ENO1, GLYR1, APEX2, ADGRE3, DVL3, TMEM256, TPGS1, GZMH, SEC16A, RGS14, SESN1, AKAP19, REPS2, BICD2, UTP11, RFESD, PRKCD, UBR2, ACVR1B, MAPKAP1, MTLN, RHAG, SLC8B1, DUSP19, SELENOK, ANXA5, TRAM2, PLXNB2, TFAP2A, GHDC, TRIB1, TMBIM6, GATAD2B, RLIG1, NBPF10, HERPUD2, ZNF786, CAPZB, SYNE2, ACKR1, MYADM, DNAJC5, PRORP, ECHS1, WASF2, ARHGEF3, CYC1, HNRNPA2B1, GMDS, SPG11, UBR4, TARDBP, POLR2M, PDPR, HSP90AB1, CPVL, FZD7, TUBB, C5orf15, MPV17, STK3, DGCR2, ABCC4, BIN2, PLEKHA2, CYB5B, KLF1, EHD1, VSIR, DNMT1, TXNL4B, PPP2R2A, RAP2A, UBXN4, KARS1, PRAMEF5, DDX55, C3AR1, GRN, SLC30A3, CEP350, NFIC, HSF1, LSM1, IGHMBP2, CSNK2A1, DYSF, SOCS1, PPP2R5C, RANBP3, SERPINB8, ZNF615, POU2F1, PYCR2, SLMAP, TMEM43, PDE4C, DHRS7, SCAP, COX7B, SULT1A2, ORC6, NECAP2, ATP6AP1, CNNM1, ARL16, AKIRIN1, EIF1AX, IFT20, EPSTI1, CREB3L2, EEF2, HM13, FKBP8, FH, NPIPB9, TINF2, ZNF22, ISG20L2, WBP1L, SH2D1A, BAZ2B, GID8, RAC2, MRPS22, PNPO, RBM15, TDRD1, EIF3K, SLC11A2, VEZF1, RNF130, ITGA2B, ARHGDIA, RPL26L1, CUEDC2, MCTP2, PPIB, PANX2, NELFCD, FAAP100, RNF175, ANPEP, PSD4, PSMB8, TMUB2, BATF2, ASGR1, SLC2A3, PRDX5, UQCR10, PPP1R18, ROPN1L, SLC30A7, HMBS, LPAR2, CALM1, RSL24D1, DNAJC14, RABL2A, CXCL10, GLIPR2, ANKRD11, WNK1, CARHSP1, OSTF1, TEX30, EXOG, PAQR8, MANBA, ATXN7L3B, PAIP1, CCDC59, NIBAN1, MAPK14, TUFM, MT1A, VPS4A, NOTCH1, RPAP3, C1orf52, TADA3, GSR, MANBAL, DHPS, PGAM4, MXD4, HBP1, PTGFR, TNPO3, ACAP1, CARD9, LZTFL1, RARS2, DAPK1, QRICH1, STK40, KIF2A, NUS1, ST6GALNAC6, PFKL, VIM, KPNB1, OAZ1, NUFIP2, BRD4, FNTA, ASH2L, ZNF93, SLC23A1, CISH, KCNH6, VAMP1, CAPN1, CSNK2B, TAL1, CERS5, ZNF555, AKAP17A, CAPNS1, KCTD9, NOL12, TFRC, ABRACL, COPG2, NRIP1, HNRNPD, OSTC, BRF2, RMC1, PLAUR, ETFDH, PITPNM1, PPP3CB, NCSTN, COX8A, ZNF112, FOXRED1, EML3, RAB11A, FCF1, LMAN2L, RPL39, ZDHHC2, NT5C3A, CAPZA1, ZNF763, OR4B1, PANK2, KCTD20, COMMD6, DHRS12, CNOT10, ERH, CCDC69, ARHGAP9, LRCH3, YPEL5, RPS21, BNIP3, GPR108, SHC1, ARHGAP4, ELOC, METAP2, CSE1L, ZCCHC17, PITPNC1, NRDE2, SGSH, AP1S2, TPR, PMVK, DYM, ANTXR2, RPS3A, CHD4, STT3A, TMEM156, ING4, LCP2, CRHR1, PELO, SMAP1, MGRN1, SKIC8, CCNJL, PSMG3, CORO1A, SKIC2, MYO3B, NCOA6, CHMP2A, ARID1B, MYNN, S100A10, PPP1CA, PIEZO1, RIPK4, ZFYVE21, KDM5D, SAMD9L, KCNH2, APMAP, GFM1, COL8A2, SRSF11, ANKRD33, XAB2, CRELD2, S100A4, MAPK3, GPN2, LAMP1, PAK2, DGLUCY, API5, CPSF3, EFNA4, ELMO1, PNP, ZRANB1, AFDN, CACFD1, SERPINA1, ANKHD1, PPHLN1, ST3GAL2, TMEM131, NRROS, MAP3K1, TPP1, HMGA1, BFAR, PPM1A, HBZ, MLEC, CALM3, OASL, SCPEP1, COPB2, MTMR14, STIM1, AHCYL1, RBIS, HDGFL2, HCLS1, APLP2, KANSL3, AGTPBP1, MPC2, MCL1, PLXNC1, RENBP, RAB8A, SRRD, PSAP, RPL36AL, HSBP1, CYFIP1, IFIT1, HMG20B, CALU, CHP1, USP1, BCL2L13, ZNF655, RNF14, RXRB, SMIM24, SPI1, GLRX, TRPM6, OR52N2, FAM162A, ZNF563, RNF128, RPS29, PACSIN2, ITGAE, SFXN4, TULP4, CKS2, PRPF40A, TIMM8B, COX7A2, PRAM1, RPS27L, BOK, TRPT1, USP42, PIGX, VPS37B, LSM14A, NACA, H4C3, MAP3K3, ANAPC16, HNRNPU, ATP6V0A1, PDCD6, SLC2A1, SSH3, GRSF1, ZNF451, RUNX1, MAN2A1, MDM4, CDC42, APPL2, LUZP1, SORL1, SLC27A4, PHKA2, MCM3, MRPL36, EGLN1, RBBP6, FDFT1, SRRM1, ODF2, CSAD, CYBA, RAPGEF6, PTPN1, WDR54, NDUFS7, UTP3, ARF4, RPL23, ARL5B, ZNF394, S1PR4, PSMD10, ENTPD4, PTDSS1, PLXDC2, CSK, CLDN14, LAPTM4A, SNRPD2, TNRC6A, ZFTA, HEPACAM2, PLCB2, CLTA, PRMT1, FKBP1A, GNPAT, SLC4A7, LRSAM1, PCBP2, DISC1, PRKCSH, EIF5A, NRDC, PIK3R1, FOXO1, ADNP, CSNK1E, FAM20B, CAPN2, EFTUD2, ATP5F1B, RNF11, ZNF626, SCAF4, MRPL53, TMED7, ORAI1, SYK, NSFL1C, AKNA, CCT7, DESI1, DNAJA3, GPC6, SNRPG, PTMA, CNOT2, TSPO2, DCAF11, VPS52, LEPROT, REXO2, EIF3I, TRIM13, INO80D, RPAIN, ELMO2, CMBL, GCLM, SIPA1, HTR2A, SUCLG1, MAT2A, PIDD1, LYRM2, GABARAP, MAST2, RPL31, ZFR, CMTM7, PSMB5, C6orf62, AATF, SRSF5, DNA2, ATP6AP2, FCGR2A, TMEM205, UBAP2L, FLOT2, FAM76B, SRSF4, ECPAS, SPCS1, EFR3A, LSP1, CIB1, SMARCE1, POC1B, VPS8, SMCHD1, CTNNA1, QNG1, ACTR1A, PHF5A, GBE1, C2orf76, PPM1G, SRSF9, NIP7, SDHAF3, STAMBP, PHAX, ELOB, ADRB2, RASGRP2, NADK, DPH5, NT5M, SEC22B, CRIPT, SPEN, ZBTB24, H2AJ, TCIRG1, UBAC2, P2RY8, MCRIP1, CLEC16A, PRPF31, FCRL2, DDR1, LEP, CLDN18, TECR, GYS1, PRKAB2, CSRP1, LRRC8B, CEPT1, IRAG1, CSNK1D, TOX4, HOPX, KANSL1, EXOSC3, SIGLEC5, FXR1, MAPKAPK2, MRPL27, UBXN11, NDUFA7, VDAC2, ITPRIP, SCYL1, ZNF483, NUCKS1, MMP9, LASP1, ITGB3, NIPA2, MAN2B1, INTS3, SNAPIN, ARPC1B, PRR14, PSMD6, H1-2, TMCC2, TRIM24, FOLR3, GZMA, PPP1R7, TAF10, DHX30, LRRC25, CFL1, MTHFR, ATP6V1D, HBM, LILRA2, STARD7, KYNU, TMEM9, SKI, TIMP2, ELP6, RNGTT, NCAN, UBE2S, ANKFY1, TDP1, SPTA1, TNRC6B, SURF4, SMC3, ATP6V1H, GYPB, VMA21, PRPSAP2, SETDB1, MXI1, HNRNPM, POLR2B, MTF2, RAB9A, TMEM35B, CTSZ, HSH2D, MAN1A1, ZC3H11A, BLOC1S1, ST3GAL1, LSMEM1, TRAPPC14, ARSD, CORO1C, TXN2, EXOC3, LYZ, AP3M1, ZNF189, CTNNB1, MRPS18C, AXIN1, SNX27, TM9SF3, CCDC32, GTF3C5, DDX19B, HS1BP3, ARL4A, SUMF2, IMPG2, SLC11A1, TNPO2, DHRS4, RETREG1, MIS12, TUBB8, BRD3, ACTG1, LIN54, CHCHD4, CPM, CD68, CIAO2B, ZNF792, XRCC5, UBE3C, ZDHHC16, TOP1, NPC2, CCDC6, RTN2, TOR3A, AFTPH, DOCK2, CD14, ZNF341, SMUG1, MBNL1, ZNF586, RPS17, PRR13, RPL27, NSF, ARHGAP1, RAB1A, GNPTAB, MAST3, NUCLEOLIN, SWT1, ARAF, PBX3, NFKB1, PHF2, SNRPB, SLC7A1, NAA38, ZNF26, CDC5L, RAP2C, CIAO1, DNTTIP1, YWHAG, USP15, GNAQ, NDUFAB1, TBPL1, KLRG1, NUP85, RAVER1, TOM1, RIOK3, SEC62, CNN2, TBXAS1, LACTB, HK1, IARS2, SEC22C, CD52, ELK1, ALYREF, PJA2, SLC39A1, TMEM145, SESN3, TNFSF15, ATXN10, NBEAL2, ATXN1, TNFRSF1A, TMEM181, ZNF175, MMS19, NFKBIA, S100A11, RBBP5, SNRNP27, FBXW8, SPCS2, DEF8, NKAPD1, LSM3, CPQ, NME3, ZFP90, SLF1, MYO1G, BICRA, FYTTD1, ERAP2, FTH1, ABHD5, VGLL4, MAPRE1, VAMP7, FAM234A, TES, GSTO1, CES2, TPP2, UBE2Q2, ATG12, BZW1, ZNF468, RCOR3, CDC37, OGFR, G6PD, PEX16, CD37, DDX46, ELF2, RAB8B, PFDN5, TMEM165, SLC9D1, NAP1L4, MAP4K5, FGA, GTF2F1, GPER1, CXCL16, ILK, MIS18BP1, CDK12, DPYSL2, G3BP2, ZNHIT3, KMT5A, ERCC1, NHERF1, FRAT2, CRTAP, NPRL2, ALKBH7, ATP1B2, FAM120AOS, MB21D2, ABR, KIAA0319L, SUGP2, TRIM5, MYO5A, PSG9, TRIM10, SUCLG2, DDHD1, KIAA0513, WIPI1, MAP1LC3A, OAZ3, FIS1, DNAJA4, PSENEN, AKT1, FPR2, HMGCR, VARS1, PTPN4, MRPS21, RIGI, LTAP1, NIBAN2, PGK1, RTP4, CDC42EP2, IFFO1, RNF181, SNRPA, CLCN3, SS18L2, ANGEL2, CSNK2A2, GSN, TMEM175, RNPEPL1, SLAMF6, PSMA6, OSBPL9, RPRD1A, RASSF5, ACBD3, ITGA3, PLBD1, SP2, ILRUN, C8orf33, TAPT1, MYH4, TBX1, GMPR2, CASP3, FBP1, RASA1, KPNA6, KLF4, CHST15, NUCB1, SLC25A38, SLC25A44, CTSL, PCMTD1, E2F4, ZNF263, TRIOBP, DSCAM, SLC38A5, EIF2S1, VDAC1, SMIM19, RPS10, BASP1, ITM2B, TRIAP1, SCAMP1, ASPSCR1, FNBP1, TIGD5, CBFB, ISG15, SF3B2, SECISBP2, TIMM17B, RNF10, BLOC1S4, ANP32A, LMOD3, NEMF, ALG13, GBA1, CORO7, PGM1, FAF2, SURF1, CD300C, CYBB, RRP12, CITED2, PPP1R15A, C1orf162, EPC1, ANK1, ZMAT3, LGALS9, TMEM245, LTBR, GET4, GIT2, PPP1R2, IRF2BP1, NUAK2, EIF3F, ZBTB33, EEF1D, UBL3, TSC22D2, POGK, MYLIP, DNAJC8, SLC2A14, MRPL21, SAMM50, IFIT5, SEPHS2, BCKDK, BORCS6, SPG21, KLF2, GMFB, GYPA, NCAPD2, IFITM1, H3-5, SRRT, CCNH, RAC1, SHFL, IP6K1, COPE, HIPK2, TLN1, KDSR, WDR6, MYH9, ADAM15, IK, CIRBP, LRP3, CRCP, TMEM87A, RGL1, POGLUT1, AKR1D1, ALDOA, FBXO3, ACAA2, AMY2A, FCGR3A, CLCN7, GJC2, FPR1, TST, MBNL3, SERINC3, APOBEC3G, TMEM39B, ZC3H7A, ATG4A, JAZF1, TRRAP, PIP5K1C, NLRP3, NPM1, ECE1, BICRAL, PEX19, PCMTD2, RAP1B, UBE2G1, CACYBP, RALA, RPS4Y1, ATP6V1E1, FGFR1OP2, RXRA, CHST12, EP300, MTMR6, SSU72, IFIT3, LMAN2, SMARCB1, EMC7, FAM53B, EXOSC1, MRPL55, ZSWIM6, CCBE1, DNASE1L1, NDST1, DSTYK, MCMDC2, AMFR, NCKAP5L, MRPS23, SOX12, UBL5, ZNF585A, HNRNPL, SMN1, CXorf38, AHSP, MAFA, GLB1, TKT, DPEP2, ADAM17, TP53I11, SBF1, SETX, ACADVL, RSU1, USP5, MOSPD2, KIAA1191, MATR3, EIF4G1, TAF1C, GFOD1, THAP12, RHOG, COX6C, ST13, H2AX, DBNL, GMPPA, KLHL8, BCL11A, MSN, FMNL1, SUPT5H, TMCC3, PHF23, CHRNA5, FCN1, TRPC4AP, CNBP, BCL7C, PHF1, TOR1A, CEBPG, MPDU1, KLHL27, EFHD2, MPHOSPH8, ITGAM, PCBP4, ATG7, NDUFV2, ACADM, TTC31, MAP1LC3B, PPP1R35, DHX16, MAPK1, CHUK, TMEM88, GLUD1, STAB1, MARCKS, CRK, TMED4, ASXL2, RASGRP4, CD300A, APPL1, RPS18, ADGRG3, PDK3, ZFAND2B, TLR1, GSTK1, TSG101, PNN, SDHA, GADD45B, NXPH2, SKP1, KPNA3, CRISPLD2, UBA1, ABCC5, TOMM7, RPS4X, PEX11B, PPP2R5A, PRDM1, ZZEF1, TMEM50B, KLHL5, PRKCI, FAU, UBE2N, CYRIA, CNIH4, PRMT2, CHFR, ATP5PF, HSPA1A, TMED1, DENND1B, ACO1, PIGT, FFAR2, EPN1, EIF2S3, PARP4, MRPL54, DAGLB, MRPS28, MYL6, ZDHHC8, HERPUD1, SPIN1, TMLHE, NCAM1, EIF3M, COPS3, CTSD, SF3B4, CORO2A, B4GALT5, YWHAB, TRA2B, POLG, DGUOK, ADD1, OPA1, UBXN1, PIK3CD, HACD1, TMEM69, CHST2, CLK2, NCF1, RRBP1, MKLN1, GTF2B, SLC25A1, MAT2B, SPTLC2, NDUFA13, P2RX7, SNRNP40, NARF, IFI27L2, BRPF1, ADA2, SINHCAF, NDUFB7, ATP5PD, STAU1, ACTN1, CYB561A3, USP32, ZC3HAV1, AGPS, CKAP5, PKM, TMEM41B, SYT15, MGAM2, DOK2, YOD1, DENND1A, RPL35, NCOA1, PLIN5, PIP4K2A, GPR132, RSAD2, HMGN4, CD74, PPP2R5E, MGST2, ZNF577, ATP5MJ, TSC22D3, MRPL30, RALB, HLX, SCAF11, LILRB2, MRPL46, TOMM6, PINK1, IFI6, AGA, IL17RA, RBL2, OPTN, SLC25A3, TRIM28, KLF13, SAR1A, BLOC1S6, ZNF319, DYNLT1, NAAA, RP2, ABHD8, UTP6, NUDT2, TRIM68, TRAPPC12, NAGPA, ETFRF1, USP10, MRPL20, ARSA, FAM120B, PARP12, PHLDB1, TMEM184C, AGPAT1, ZNF106, DCTN1, FSCN1, PNISR, ZNF800, IKBKG, TRIML1, TSC1, WAS, PDCD7, ZNF318, SELL, GATA1, ARRDC2, PTPN6, EIF5B, SMIM5, DUSP6, RNASET2, HEXB, RPLP0, ASGR2, CEP19, C8orf34, B4GALT1, RARA, LITAF, RALY, MEGF10, NDUFV1, HERC5, PSMA1, MKNK2, BBX, KIF20B, PARVG, THADA, PGLS, NUP93, TBCB, UBE3B, NUDT1, PEX11G, ZNF526, CHD9, NSL1, BCAP31, PACS1, SMARCD2, ZNF839, SLC25A23, CDV3, POFUT1, SPHK2, CCDC89, TFAM, H2BC12, TANK, YIPF6, ERGIC3, GPA33, RHOA, MTO1, ZNFX1, PISD, PHGDH, PHF11, PLOD1, ERICH1, IMP4, STAT3, CDIPT, CBL, DPF2, YME1L1, TOMM40, UGGT1, ARHGDIB, SLC12A9, LYN, LNX2, FXYD5, CRBN, TOR4A, ALDH2, HNRNPAB, LRRK2, CNOT6, AP1B1, ALOX5, UBQLN1, QPCT, CSTB, CD151, NBPF9, EMC6, CFP, ECHDC1, ZMYM1, PAK1, KDM5A, ECH1, GFRA2, XPR1, FCGRT, TM9SF4, CALHM1, TFDP1, SGSM2, ACTB, ARHGAP15, IGF2BP2, SUB1, RBMX, MRPL17, PGD, TMEM126A, SDF2, PLIN4, THYN1, FAM50A, TMEM179B, SS18, H2AZ1, RACK1, IFI44L, MYC, YJU2B, BLCAP, SNX2, CTSH, PNPLA6, UBE2Z, DARS1, NSUN3, IPO13, ZNF398, LCOR, STYXL1, HERC6, SLC25A40, RNF44, ARCN1, MED22, COPB1, C9orf40, WRAP73, MAX, HAUS7, FHDC1, DYNC1LI2, UBALD2, COXFA4, CA1, TSNAX, VOPP1, DCTN4, MICU1, SOD2, STOM, TRIP12, USP24, TBC1D16, ZNF652, RFXANK, EEF1G, MED4, PRCP, PHF3, SHOC2, RWDD1, GABBR1, COQ8A, SMARCC2, SMARCA4, FOXO4, NONO, TYMP, RNASEH1, SEMA4D, AMY2B, CMC2, PTPA, CLDND1, GRIPAP1, FAM193A, NDUFB6, SMG7, SLC7A5, NDUFB3, TMEM141, SH2B3, IGF2BP3, FRYL, CAPZA2, SLC16A5, C4orf33, TMEM177, DMAC1, RIC8A, EIF4A3, ACLY, RFLNB, VPS25, PSD3, HAX1, TBCC, ARF3, SPAG7, CST3, USF1, PLK1, ADRM1, EPB41L4B, BBLN, MILR1, ZDHHC7, EMC4, PIK3CG, ZC3H3, TLCD4, SELENOW, PPP1R21, RPL7A, ZNF641, KRT23, MAN2B2, EIF2B4, KRABD3, WDR41, NAPB, PRKCE, APP, GBP2, GCLC, SIK3, GLMP, AK3, PSMA5, KLHL9, NOP56, EWSR1, TICAM1, TOMM5, PITRM1, PICALM, PDS5A, PSMG2, RCN1, PHPT1, TYROBP, GAB2, ARHGEF18, NAGK, FCHSD2, RNF103, TXNDC12, ZNF32, UBASH3B, UTP14C, PTGR3, UQCRC1, ERLIN1, PPP6R1, PPP1CB, HCK, GNAI2, DNAJB9, C15orf61, YTHDF3, NDUFB2, IL6R, RAB2B, KRT9, MID1IP1, CYFIP2, UBE2G2, LARP4, GAS7, RBM42, IMPA2, ADM, NDFIP1, EVA1B, PPP2R2B, ITGAL, PHF21A, GEMIN4, DNAJC15, SPOP, ARL17A, HBQ1, ADM2, ARNT, COX20, RPL3, TMTC1, TMEM131L, C19orf12, ADGRE5, OXLD1, GCHFR, MAGEL2, TOP3A, LRRFIP1, THOC5, PHF12, PAF1, GRIN1, SMARCAL1, PYGL, ATP1B3, IFI27, RPS19BP1, CSF3R, MOB3C, AKR1C3, ASB1, GPM6A, TNK2, POTEM, ZSWIM1, RNF4, KLF6, AP4B1, BRI3, SENP6, OSBP, CISD2, EXOSC10, TOM1L2, HIGD1A, TDG, SIAH2, TBC1D20, CASC3, LSM7, CCT8, GPD1L, SRP54, TBC1D15, AFAP1, PSMB2, POLD2, MED12, SP4, RBM4, PDXK, GAK, SMIM1, NISCH, N4BP1, DNAJA2, RRAGA, DBI, FHL2, BTN2A1, EIF3L, TPK1, SLC25A11, IDH3B, SZRD1, F11R, KRT10, MYO18A, CTDSP2, SPTAN1, PRSS35, RIMOC1, SERP1, HOXD3, CUX1, MARK2, LARP4B, YPEL4, SH3BGRL3, ATP5F1A, KEAP1, ZBTB44, ZC3HC1, MTF1, ATP5IF1, TMED2, PI4KA, ADAP1, ZC3H18, ANKRD55, CLC, SH2D3C, SRP19, TRAM1, ATP5MF, XRN1, MIER1, MACROH2A1, CEP20, TMEM184B, PRKCB, ARF1, ELOVL6, STK4, KLHL35, OXA1L, SHCBP1, XPNPEP3, PABPC1, MRPL50, MRGBP, JMJD8, ZNF706, TIMM21, TXNDC17, ARHGEF12, EIF5A2, PRUNE1, MAF1, DDX18, SHROOM4, YTHDF2, RPS7, TMEM101, NF2, GMEB2, PRDM4, WASL, INPP5A, SEMA4B, TRAK2, MRPS33, CES3, SH3GLB2, COX6A1, ANXA2, HMGXB4, DUSP22, GPN1, SET, LGALS2, DENND4A, STX16, RPA3, PSMB3, WDR48, TIMP1, SMARCD1, RPS9, HSD17B11, AP3D1, CD4, BIRC2, RPL41, RPS6, EBNA1BP2, DAP, ITPKB, ITGB2, UTY, ATP6V0D1, MIF4GD, TSC22D4, STARD10, DMAP1, CLN5, GAS6, NDE1, MRPL14, PTPRCAP, ERP29, SLC75A1, DECR1, EOMES, TERF2, NFATC3, DBT, IL2RG, MT2A, ZNF274, RSBN1, PCF11, ZNF266, IKZF1, PPP6R3, ERO1A, PGM2L1, PRRG4, RILPL2, PSMD12, PPP2R2D, SLC43A2, IL5RA, MRPL40, PGAM1, NGRN, KRTCAP2, PTGES2, AKAP5, ZNF598, DPH3, EOLA1, CD99L2, ATP2A3, SAR1B, AAR2, TCAF1, METTL3, ADAM19, RUBCNL, UBN1, PPP2R1A, PRKAG1, HNRNPA1, GAR1, HERC1, OSBPL1A, IFIT1B, VPS41, XRN2, P4HA1, GNS, ORMDL3, SYF2, YIPF3, MOB2, IGFBP1, SUN2, TAX1BP1, MRPL22, C15orf40, E2F6, ICAM3, ZER1, NOXO1, SSH1, COX7C, NUP62, PSMB9, PIGC, SYAP1, STAT6, CREG1, ADISSP, TMBIM1, SLC18B1, MAEA, TBC1D2, RUNDC1, JADE2, S100P, ZNF69, STXBP3, JAK1, MEF2D, CD33, MRPL35, ZNF296, COQ10B, IMPDH2, SLCO3A1, EFNB2, WBP2, SIRPG, RPS6KB1, MEA1, ARHGAP25, RPS14, TCEAL8, MRPL42, SAFB2, RNH1, MBOAT2, UBQLN4, NOA1, ATP13A1, FOXN2, VPS33B, ADAM8, TMA7, RPL11, SYTL2, NOL7, NDUFS4, FGD3, PBRM1, TCF7L2, LHX6, COX5A, SLC7A7, SLC15A3, NSRP1, ZNF410, AP5M1, SDHAF1, AGPAT4, GFUS, RBM17, RPS27, RNASEH2C, CHCHD1, U2AF2, PLEK, TSEN34, COPS8, NCF4, CTSA, ZNF830, EIF1AY, NUB1, EIF4B, SEC23B, KCMF1, TCF25, RNF125, TUBA4A, WDFY1, EFCAB14, DGKA, STYX, TIPRL, SUPT4H1, LCP1, EEIG2, SIRT1, CARS1, LHFPL3, AP1G2, MNDA, STK38, ATP5MG, USP37, DGKQ, RPS15A, CD82, SLC9A1, DENND4C, RUFY1, TDP2, ATP5F1C, RBM12B, DPY30, VCF2, ZNF282, FYCO1, GFI1, PAPOLA, CHD8, TMEM248, FLII, NXF1, PABPC4, PPOX, UBE2D2, PMPCB, PAX7, TMEM63B, TSPO, MGAM, MAGED1, BTN3A2, MAP1S, WDR37, ARLN, BHLHE40, TNFSF12, ZNHIT1, DEDD2, JOSD2, TXNL1, RPS28, PTK2B, MRPL37, TAPBP, GAA, ROPN1B, GNPDA1, IDH2, COX6B1, DMD, EDF1
Column: 12920_2021_886_MOESM3_ESM.xlsx-DEGs-GSE54514-Gene_Symbol
Caption: Firstly, we identified all S1PR**3**  Additional file 3: The list of sepsis survival-related genes

Paper: PMC7866676
